Paper: PMC5940770 (part 27 of 49)
Gene lists read by software from the paper's tables and supplementary files (Rummagene). Names were converted to human gene symbols, whatever the organism studied; row order is not kept.

Column: 41598_2018_25357_MOESM4_ESM.xlsx-Pathway_database-Unnamed_177
Caption: we queried the induced DE genes in the MSigDB database32. Nine of the top 1**5**  Supplementary table 5
Genes (215): EYA2 NR1D1 MOGS SERGEF MUSK TUFM PALLD ITGA2 GABRB3 FNTB SGO1 IL27 SSB FGD2 RDX CD226 RUNX1 COL5A3 TAS2R3 KAT5 SMG6 GTF2H1 NLRP12 UHMK1 MSTO1 FOXO1 LRP2 ZNF174 DCT LPAR2 ZP2 H4C16 NUP205 UAP1 CRTAM TAC1 SLC44A4 EPB41L2 KIF23 SUPT4H1 KAT2B GRIK3 RAB9A PDK4 SOS1 CLCN4 KDM5B IL10 TOPORS SNRK SMURF1 RABL2B UGDH POLH IL21 FARS2 SLC6A12 GNA15 GLA HLA-C H3C4 KCNQ2 ZNF141 SYT1 PFKL SOS2 CAMK2B MAP2K6 FOXO3 MBNL1 PPARGC1B VPS37C RPS6 NUP62 TP63 NUP155 MAPK4 KARS1 CD37 CALY TST NUCB2 GTF3C2 NFS1 DLG1 PRPF6 PSG7 VTI1B CLCA1 KLF13 OR4A5 IGFBP3 VDAC1 SMARCE1 CDK7 KCNJ6 KCNK4 F11R FRK MAPK1 ST6GALNAC4 UBA52 NOD1 UBE2L3 MED18 HNRNPF FKTN GABRR2 CXCL10 MRPL23 RBPJ FBXO11 IL3RA FGF5 CFD UPK1A DDX41 TRPM3 SSR3 ARSG RASSF9 MPG GRM1 PEX19 SYN1 BBC3 ZMPSTE24 ATRN SARS2 CDC42EP2 ESR2 COL7A1 SLC31A1 BNIP3 CHRND UPF3B CFHR1 SPG21 KLF4 DRD2 SKP1 DDAH2 PIGC CEP250 TAF1 KCNMB3 RGS7 SERPING1 CD22 SYNRG RPLP0 PPM1A MAPK13 CHRNE LAMC2 CRIPTO P2RX7 ZNF19 MAP2K3 CLASP1 LMO4 MYL6 PYCR1 PIP4K2B RSF1 S100A9 PAIP2 CSTF1 STK17B RAD52 SOD1 FOSL2 PIK3R1 SCIN IDH1 PEF1 OR4Q3 NUP37 CPLX1 FASTKD4 ENPP7 RTN1 RERG NFIX MAS1 HMGA2 INHBA CTSC GAL3ST4 MAN1A2 F2RL1 GNRH1 NCR1 RYR2 NUP88 HSPA2 TRAM1 MBL2 UBE2E1 NR4A1 RASGRP1 TKTL1 MARK1 GPR75 TRPC3 GTPBP4 SLC44A2 CDKN2C RALGDS UQCRB GHRL EIF3J RPL34 IKBIP EIF3E

Column: 41598_2018_25357_MOESM4_ESM.xlsx-Pathway_database-Unnamed_178
Caption: we queried the induced DE genes in the MSigDB database32. Nine of the top 1**5**  Supplementary table 5
Genes (213): SHROOM2 UGDH ZNF143 RGS8 DEAF1 CEP290 VAPA ZP3 PCGF5 HIVEP1 FOXD3 NUP43 CDKN2D TYR GTPBP4 SUPT5H SNAPC4 SPHK1 NUP98 MAPK10 MAPK6 GNAI1 H3C6 UQCRC1 EIF3F INHBB ZNF177 RUNX2 CFHR1 WARS1 MVK HMGB1 VDAC2 DRD5 GAD1 UHRF2 KCNK5 SLC31A2 CAPRIN1 EIF4A2 NR4A3 HCFC1 IKBIP MAP3K11 CDK9 TRPC6 NFKB1 TAF3 RGMA NR1H3 PSG8 IL27 PFKM IL4 S100B IDH3B THY1 POLI CD226 FXR1 CLCN5 NRAS MPHOSPH10 LRP5 UBE2N SERPINF1 GLB1 MAP3K10 SLC44A5 CDC42EP5 PIGF FBL IKBKG TP53 UBE2E2 CD3E KLF10 TRIM27 RXRA PDPK1 MAN1C1 PAIP2B TPD52L1 PIP5K1A ORM1 OTUD7B AVPR1A MRPL32 GNRH2 ESRRG MC1R DCX RFX3 GPRC5C BBS4 RTN4 KRT7 KCNQ3 RPLP1 NUP210 SSR4 GTF3C4 TGFA FURIN PIP4K2C TRIP6 FOXO3 HUS1 UPF1 FOXP3 S1PR3 KLF5 FGD3 PSMG4 NUP188 FABP1 TAC3 NFAM1 LPAR3 RAD54B ST8SIA2 CPLX2 LAMC3 FBXO2 MAPK14 PPM1B RFC3 CD28 FGFR3 FGD4 SOS2 TRPV5 CHRNE CHRNG OR4S1 EPGN ITGAX CLCA2 VPS37D CTSD SCG5 PEX12 GABRD KCNJ8 STAT1 CRTC1 MBP SORBS1 GRIK4 CXCL5 PRDM1 CSTF2 SGO2 COL6A3 MPP1 SKP2 F12 STK3 RYR3 GIP EPB41L4B KCNMB4 SYTL1 FLT1 MARK2 SMG7 RABL2A SPRR3 IL3 SYN2 MEFV PEX26 NLRP3 RAP1A COL9A1 RASGRP2 GRM2 AS3MT RBFOX1 BPI KLF7 SNX6 MRTFB KIF25 SHC1 OR4B1 TAS2R4 HLA-DMA RPS27 OAZ1 CAMK4 DLG5 MYL6B RPL35 LPL F2RL2 HNRNPH1 SND1 YKT6 TRPV2 QDPR ZKSCAN8 SLC6A3 SSRP1 CHM PDPN GALK1 RAC1 KAT6A CLIP1 MTX2 SLC44A3 TAF1L

Column: 41598_2018_25357_MOESM4_ESM.xlsx-Pathway_database-Unnamed_179
Caption: we queried the induced DE genes in the MSigDB database32. Nine of the top 1**5**  Supplementary table 5
Genes (215): CSF1 IL4R MPP2 COL7A1 SAT1 VPS45 KMT2A SEPHS1 NUP205 SPP1 MAPK12 KAT6B NFIL3 TSPYL2 KCNK6 SOCS1 H3C7 ZNF197 SHROOM3 PCM1 SKA1 FMOD ASAH2 ST8SIA3 SUPT16H CD24 NR1H4 PEX3 GNRHR MARS2 KIF2C S100G PSG9 CLCA4 CTSF GNAI2 EPHB4 CLCA1 CEP41 NUTF2 LRCH4 FGD5 DMBX1 CPNE1 TP73 RGMB TRNT1 RHEB NTF3 CSTF3 PIP5K1A IL32 RGS18 SMURF1 MYLK SFN XPC SRPK1 TSPO PHEX COL9A2 KLF9 DEDD GRIK5 PARD3 VDAC3 UGDH CD300C F2RL3 SOD1 OR4S2 FEV KLF7 PRKAR1A RER1 TPP1 RYBP OR4C11 RAD51 IL12A ZNF148 SMPD3 HOOK3 CHIA CHRM1 PKD2 UGP2 SNAP25 FGFR4 CXCL8 GIPC1 KCNQ5 NUAK2 GRM3 INCENP WHRN MAP3K11 MYO1E HLA-DMB CD40 TGFB1 CLIP2 CAMKK2 MAPK7 IKBKG HIVEP2 BRS3 SORBS3 TRPC7 NUP85 CXCR2 MXI1 MAPK3 NUP214 MC2R ETF1 RAC2 BCAT2 TULP1 FBXO22 F13A1 SLC47A1 SPHK2 WARS1 TAS2R43 MAFA FGD4 CARD11 GAD2 HNRNPH2 YARS1 LEF1 MDGA1 TAOK2 CDK11A RABL2B FXR1 UBE2E3 TRAM1 CLCNKA TACR1 UBE3A DUSP10 GPSM2 RAD54L NOD1 GLIPR1 CDKL1 RPLP2 KCNJ9 CIRSR RIPPLY1 GADD45A IDH3G RAPGEF1 LPAR4 STK36 STAT2 ZP4 KCNN1 TAF1 FABP5 LTA4H EIF3G SLC34A3 SYTL2 KLF11 SNW1 NFKB2 MYO18A FOXE1 ZNF189 MRE11 MARK4 RGS9 PIGG MAPK11 TAMM41 PPM1D MRPL40 SYN3 GABRE HCFC2 LAMTOR5 OAZ2 FURIN CDT1 IL27RA GTF3C6 PFKP POLQ IRAK2 MGLL ZW10 SCN11A RPL38 OXSR1 SLC44A4 S1PR4 PITPNM3 SP100 EIF4A3 AVPR1B FUT1 EPB42 RPS27 VAPB GALNT3 RPS27A ANOS1 SCRN1 SAMD4A ORM2 UQCRC2 PHKA1

Column: 41598_2018_25357_MOESM4_ESM.xlsx-Pathway_database-Unnamed_180
Caption: we queried the induced DE genes in the MSigDB database32. Nine of the top 1**5**  Supplementary table 5
Genes (209): RPL39 OXSR1 KCNK1 OR4X1 OR4C12 SKA2 IFNLR1 PAK1 S100A11 MRPL41 GNAI3 CISD2 RAC1 CANT1 SYTL4 CASK CTSH CLCA2 TAS2R5 MAPK7 GRIN2A UBE4A UCP1 GLA SOST KCNK7 IDO1 COL9A1 COMP FPR1 IPCEF1 HPS1 SLC44A5 FBN1 POLR2A MTMR3 TAP2 FUT1 PHKA2 LYAR CTCF RGS19 TREX2 MCM2 YARS1 GM2A CD28 SMAD3 RAD9A CLCNKB F5 CLCN1 MYBBP1A GRK1 OFD1 SUPT4H1 GADD45B LPAR6 CDK11B RAC3 SPTA1 EPS15 RBM14 TWIST1 KLF12 SRC KCNMB2 VPS4A RASGRF1 SIVA1 KLF4 CD40LG PIAS2 NXT1 AVPR2 NFX1 UBE2F IL12B CHRM3 PLA1A ITGB3BP KCNN3 SOS1 SAA1 HLF ITGA2 FOS OAZ3 DMTN ZNF2 TULP2 DFFA FOXE3 MBTPS2 SRPK2 POFUT3 KIF3B KLF9 PKP1 RPS27A ASL PIP5K1B WARS1 LDB1 N4BP2 GALR2 GPBAR1 FRZB UQCRFS1 S100P TFPI MC3R MAPK12 CPNE3 ESS2 PEX6 TENM1 MAP3K20 ZNF202 SPINK5 OSM IL4 CXXC5 SCAP CHIT1 LTB SPTBN4 SLC39A2 ST8SIA6 NUP210 TAF10 TREH TIMELESS HNRNPK PARD6B NUP35 SMPD4 UTS2 PGAM1 CLOCK KCNS1 HCLS1 MDGA2 FGD6 GRM4 EIF4B BSCL2 CEBPB PRPF6 RPS10 RPL35 SEC22A SHMT1 IL12A EIF3H SYPL1 TRPC4AP HERC5 DEDD2 KAT8 STX1A F13B XYLB MOAP1 PLP2 MICA MYO6 HAND1 MAP3K13 GABRG2 NR1I2 SCN1B SMURF2 MAPK8 NTF4 TACR2 UBA52 SLC47A2 CSF3 BCKDHA STAT3 CEP57 H3C8 DUSP16 MAST2 GADD45A RHO CDKL3 DNAJC1 PTCH2 CD33 EZH2 RSF1 TMX1 VWF PIGH RHOA FBXW2 STK38 HMGB2 PPM1G HLA-DOA MAP2K1 MAST1 NOD2 TAOK3 IL5 SOX10 FIBP

Column: 41598_2018_25357_MOESM4_ESM.xlsx-Pathway_database-Unnamed_181
Caption: we queried the induced DE genes in the MSigDB database32. Nine of the top 1**5**  Supplementary table 5
Genes (207): FOSB CEP63 UCP2 GRM5 THBS1 ERCC1 TINAGL1 MAP2K2 IL5 CDKL5 UBE2G1 PCSK1N MAP3K2 EIF3I SP4 COL9A2 MRPL42 CLCN5 TWIST2 CORIN GLG1 SYT1 CTCF F7 DNMT1 HNRNPL KIF18A LTB4R IL5RA DHCR24 PLK1 TRPS1 HLA-DOB MYO16 GRIN2B GAS2 SLC3A2 HNF1A LITAF CHST11 SET STXBP1 VPS4B TIPIN RPL3L CTSK DUSP2 NADK SOCS1 FLT3 SMG1 NCKAP1L TNF CDK12 STK11 RAC2 SQSTM1 RUNX2 POLR2B ZNF281 TAF11 RPL35A DFFA KIF3C CHM FPR2 HAND2 UQCRH RPS28 NFYA CTNNBIP1 DAP PBX1 IMPDH1 IL12B HEXIM1 PAK1 BSND GABRP TACR3 MPG RAD51 FGD1 PIF1 AXIN1 GNAL MCAT RPS11 SCN2A GALR3 CPNE6 FOXL2 MAPK8 PIGK TESK1 MC4R TAS2R7 FUT2 MAPK9 SCIN RHOT1 KCNMB4 NR1I3 FOXF1 KCNS3 GPER1 MICB EPS8 DGCR2 CD36 STS ZNF20 OPHN1 YBX2 MEF2C CD300C SLIT2 METAP1 RASGRF2 HPS4 MYH10 GRK4 UTS2B CAP1 RHOB SMURF1 HLTF SRSF2 ITGB2 KLF4 KRT4 GADD45B IFNL1 OR4X2 OPRD1 PIP5K1C PPBP CEBPG RGMB CD46 SUPT5H GET3 PIAS1 EIF4G2 SPARC RLN3 RAG1 RGS2 SPTBN4 KCNQ1 H3C10 CLDN16 RB1 MAST2 FLNA CNST LIMD1 FBXW7 PGAM2 NUP37 CLCA4 SMAD2 TSG101 SELP TRIAP1 MYO9B ZBTB18 STK38L PPM1M MAPK13 HDAC10 MARS2 OR4C13 SLC25A10 NTRK1 ZBTB17 YARS1 POFUT3 MDM4 GNPAT PEX7 STAT5B NUP214 NPM1 OGDH BCKDHB TGFB1 TYR SMPD1 KDM4A UBE4B CKAP5 SELENOS KCNK10 GBA2 PTGFR PHKG2 FSTL1 WWOX XYLT1 IL1A PLA2G15 CASR KCNMB1 F2 SLC4A1 ORC1

Column: 41598_2018_25357_MOESM4_ESM.xlsx-Pathway_database-Unnamed_182
Caption: we queried the induced DE genes in the MSigDB database32. Nine of the top 1**5**  Supplementary table 5
Genes (206): EIF4G3 PPIH RAC3 NFYB TAB2 CD47 NUP43 ZW10 SMPD2 GRM7 AXL OPA1 GNAQ CETN1 CHRM1 TOP3A CAV1 CLCN1 ERBB2 CDKN2A MAST2 KEL RPL22 ZNF200 KCNMB2 HSP90AA1 UBE2G2 MAP2K6 HDAC2 LAMA1 TESK2 PPP1CA RPS12 RRH HLA-DPA1 NEK11 IL2 HEXIM2 TAS2R8 OR4C15 SLC4A2 CTF1 DHRS2 HCFC1 FUT2 F2R UBR3 GPR132 SCUBE1 DAP3 SSH1 SOCS3 RHOC SRC FOSL1 MBTPS1 SYT5 FGF10 SIK1 THBS2 RPS28 GRK5 HNF1B RELA VTA1 MFN2 BCKDK MICU1 PIGO GPAM MYH6 PTHLH RGS21 TAF12 PCSK2 CD37 SYN1 TGFB2 CEBPZ IL6 PLA2G2D LASP1 F8 MAPK14 IL5RA FES MRI1 UCP3 SELENOS SMC1A EIF3J ASPH FPR3 NUP35 NR2C2 SFTPD UTS2R KCNK13 POLR2D MYO6 LTB4R2 FUT4 OR51A2 MATK MGLL PAK2 RORB TRH DGCR6 ZNF24 TSPO TNFAIP8 STK4 NMUR1 XPA FOXO1 PGD HMGA1 DFFB IMPDH2 RHAG MAP3K4 IL1A PIGU ERCC4 STK17A DR1 TST BST1 PNN FOXF2 PPME1 HNRNPM RAD54B GLMN SUB1 CTNS KIF20A TAF1 MGAT4A TSC1 TIAM1 FOS MC5R SLC40A1 CTSL FSTL3 CPM COG1 CHST12 RYBP CAP2 NTRK2 GRIN2C MAPKAPK2 ORC2 UQCRHL OPRK1 TIMM17A RBBP8 SCN2B CRYAA CLEC4M MOBP RPL4 KIF4A MAPK9 KCNQ2 PDC MRPL51 ANOS1 RPL36 NUBP1 CLCNKA ITGB3 CDK16 RAN ZNF345 GAS2 CD33 SRXN1 SMG5 CLASP1 UBP1 FLT4 GCLC KLF7 IL2RA STT3A NIPSNAP2 DUSP22 SRCAP COMP RHOT2 GAMT SLC25A15 TMED10 PBX3 LITAF SMAD3 SMURF2 LMO4 GABRQ H3C11 PIM1 NAGPA

Column: 41598_2018_25357_MOESM4_ESM.xlsx-Pathway_database-Unnamed_183
Caption: we queried the induced DE genes in the MSigDB database32. Nine of the top 1**5**  Supplementary table 5
Genes (208): SSH2 KLF4 IL2 UBE2H FUT4 NR2F1 FOSB MGST3 NUP205 IL6R POLB EIF4H SPSB1 CAPN5 THBD FSHB RPL41 HNF4A SMC3 ZNF354A KLF9 SMPD3 ORC3 SIGIRR RHOD CTPS1 MSH2 H3C12 THBS3 MAL CD36 LMX1B CDKN2D PCSK5 SLC12A4 F9 VDAC1 HNRNPR RBM14 TIMM17B MAPK15 HUWE1 PBX4 MAP3K5 MOG CLEC7A TAAR5 GRK1 WWP1 GNAS TPD52L1 ZWINT PLA2G2E UQCRQ RALBP1 PPP1R10 GCLC MLF1 BCL10 WHRN IPCEF1 UHMK1 CPNE6 PTTG1 PIK3CB OR4C16 TIAM2 NUP37 RXFP3 RHCG DRAP1 NAPA MC1R HDAC4 KIF5A DAPK1 HIP1 PIM2 SENP2 MAPK1 RAD51 FOSL2 ERCC6 CD48 MAPKAPK2 MGAT4B GRK6 SMNDC1 SRGN UBR5 BST2 CLCNKB RHOA PAX5 MAP2K1 PGK1 PPP1CA ORMDL1 PDE6G MLF2 FGR MAT2B RHOG CAV2 LATS1 FOXH1 DUSP4 CDK17 SLC4A11 CHRM3 ANOS1 KCNIP1 SUDS3 LAMB1 UNC119 FUT5 CHST13 CLCN5 SUMF1 FMOD MAPKAPK3 PINK1 CECR2 NEK2 EIF4A2 GCGR KIF23 CD40 CETN3 ZNF254 SIK2 KCNMB3 GNRH1 HCFC2 GPAT2 GPR17 FXYD6 SCN4A POLR2E RNF144A MCM7 NUP50 IL6 COG2 HMGA2 CTSV GUCA1B SMG6 UIMC1 MCHR1 SMARCA1 KCNQ3 TNFRSF10D RBBP8 STEAP2 HLA-DPB1 ZNF202 SYN2 TAS2R9 TRHR DLC1 GDNF RPL36A NFYC TAF13 PPP1CB SSX1 TGFBR1 GABRR1 SOD1 LRRFIP1 RPS6KA1 ZBTB16 SLC25A2 NOS1 MSRB1 SLC4A3 S100A11 MYH7 GCG PDPK1 PIGS RPS13 STK17B NAA15 XCL1 DHCR24 OR51A4 FGF12 ASRGL1 TMX1 IL2RB CLIP1 MRPL52 KCNK16 FOXO3 UBB F2RL2 CUL1 UBE2A RSF1 CRYAB B3GAT1 TAF10 IL2RG TAOK2 ERBB4 PAK1

Column: 41598_2018_25357_MOESM4_ESM.xlsx-Pathway_database-Unnamed_184
Caption: we queried the induced DE genes in the MSigDB database32. Nine of the top 1**5**  Supplementary table 5
Genes (202): CUL2 PDE6H RAD54B GCH1 CXCL8 MOGS IL3 KCNK17 LAMC1 DLG4 RNF14 MCRS1 GDNF MAP3K6 CTSO STK3 B3GNT3 CAV3 MIF TACSTD2 PICK1 MAPKAPK5 TNFRSF18 LRRFIP1 PEX13 KCNQ4 SYN3 SUZ12 CD40LG EIF5 FGF16 XCL2 CLCNKA FOSL1 CD37 OR51A7 RICTOR PPP1R3C UBE2B CUX1 IL6ST USH1C CLDN1 PITPNM3 SERINC1 FAM107A MSH3 SPC24 RAN BTK PPP4R2 SET RYR1 FUT5 NR0B1 IL2RB PGLS ZNF205 MAPK11 MC2R THBS4 MPPED2 SMARCC1 GPCPD1 NKX2-5 HNF4G TAOK3 UTS2 MNDA FSHR RND1 SIAH1 TGFBR2 SLC25A21 CLIP2 NUP43 DHCR24 KCNMB4 FOXD3 RPL6 GNAT1 GCLM VDAC1 RBSN PPP1CC OSTC TBXA2R GDF15 MCAT KIF5B CDK2AP1 COG3 CHAF1A FNTA IL31RA MAPK4 CRABP2 HLA-DQA1 ORC4 NAA16 GHRL MAF RPS6KA2 HAP1 FOXO4 NR2F2 LDB1 CENPA RHOG NEK4 UBE2A PTTG1IP TPX2 RXFP4 GRM1 IFI6 RBMS1 MRPL55 DTX1 RPS14 EIF4A3 CHST11 HDAC5 VDAC2 KIF2A TAF11 KLK8 SMG7 ASS1 TAF4 CDT1 SLC2A4 SUB1 MCHR2 ZNF281 CD52 HNRNPU TGM3 SUMF2 CAPS DAPK2 NUP54 TOM1 OR4C3 SMPD4 SIN3A CHST14 SLC4A4 DUSP6 HMGB1 ESPL1 VDR CRABP1 VCP SIK3 TIMM23 KCNIP2 EREG POLR2J SOCS5 STX4 PAK2 STMN1 VAV1 FOXK2 F2RL3 SPACA3 MERTK TGFB2 HIPK3 PINK1 MCL1 LATS2 SPSB2 GPR18 PDCD1 TMPRSS6 PIGT GNRH2 H3C15 PLA2G3 MAP2K2 RPL23 SCN4B BCL2 IVD DLEC1 UFD1 HCLS1 CSN2 OCLN FUT6 NAPG GABRR2 CLIC1 RUNX1 MYH9 RPGR MNAT1 MAPKAPK3 PZP PCSK9

Column: 41598_2018_25357_MOESM4_ESM.xlsx-Pathway_database-Unnamed_185
Caption: we queried the induced DE genes in the MSigDB database32. Nine of the top 1**5**  Supplementary table 5
Genes (204): IL7 HNRNPUL1 MARK1 GDNF PGC HLA-DQA2 MYL6 PEX14 SUFU RPL23A TNFRSF6B SIRT1 NEK6 GLO1 UBE2N KIF5C CENPE RNF4 E2F1 FZD1 GPD1 PKD2 MSH6 CHST12 OR4C45 UBE2B UBE2J1 PPP1R3D SPSB4 PRC1 ZNF208 TSC2 VPS45 BCL2L1 GPR39 FOXN1 SYT1 GALR1 CDK9 RIPK2 SLC30A5 MASP1 ORC5 SGMS1 ZNF345 USH1G TAF12 IL4 DLG1 MC3R IL9R MSI1 CD40 VAV2 SFTPD HNRNPAB CUL3 CLOCK FUT7 H3C14 FOXE1 FBXO7 MDM2 TIMM44 CLIC3 SQSTM1 SCN5A KDM4A OR51B2 NHERF4 LCK NCBP2 KIF2B TLK1 SNAPIN GCNT2 GRB2 SLC5A5 RND2 RAB14 SLC4A5 SIRT2 HDAC8 MAFA MLNR SLC5A1 PDGFA MAPK6 CBL RPL7 CRB1 HDAC10 GHRL KCNN2 KCNMB2 KCNQ5 ERF MS4A2 ME1 GRM2 POU2AF1 ASZ1 MAPK1 ESPN UTS2B TMEM11 LIMD1 TLN1 PIGU CRABP2 PGM1 EIF5A MEX3B MAP3K7 PPP1R12A IL3 S1PR1 DUSP8 DAPK3 NUP62 POLR2L REC8 GCHFR RYR2 SLC22A4 CSPG5 SACM1L PKN1 F5 KLRG1 MPO CDX2 STK36 TUSC3 HMGB2 HCN2 DLL3 OXA1L KRT18 RXRA SMARCC2 NKX2-6 WNK1 CWC15 UBB BTN1A1 FGF2 CTSS TAX1BP3 MPDU1 FST RAP1A RALBP1 PLA2G4B CARD10 RACGAP1 STX5 TAF1 CLCNKB FOXC2 ID1 ROBO1 NRP2 PLK1 XCR1 UHRF2 CLDN3 STXBP3 PIM1 GNAT2 MRPS10 CD46 MAFF IL32 CHST3 VHL FUT6 TAF4B SPC25 TCP1 LDOC1 COG4 CD55 NR5A1 EIF4B DIABLO NUP50 RPS29 FNTB TNFAIP6 MPHOSPH6 RPS15 NAP1L1 VDAC2 INO80 SPHK1 B4GALT1 MAPK12 RPS6KA3 MLYCD FOSL2 KCNK18 TRIAP1 CHAF1B

Column: 41598_2018_25357_MOESM4_ESM.xlsx-Pathway_database-Unnamed_186
Caption: we queried the induced DE genes in the MSigDB database32. Nine of the top 1**5**  Supplementary table 5
Genes (199): MPHOSPH9 UBE2V1 GPD1L MAPK10 FZD10 NIM1K SYK WNK4 RAP2A EVPL FOXE3 MC4R RIT1 SLC5A2 UNC119 GRN SIGIRR FUT8 MVK TLK2 MSMO1 STS CUL1 OR4C46 SPHK2 RAB2A RPS29 CUL4A LCMT1 HELLS CENPF SST SAMD4A UNC13B TBK1 KCNMB3 HNRNPDL USP25 CLDN1 RUNX1 RPL7A PXN STUB1 TLN2 HDAC2 GCLC PDGFB FOXD3 S1PR2 ERG IMPG1 DNAJB13 GRM3 PIGV KMO GML SNX9 KRT2 CPQ PI3 IL7R CHST4 NRG1 NUP54 PLA2G4C FGD1 CRIM1 DLX2 STAG1 XPO6 KCNN3 PCSK7 SLC6A8 CD47 NUP85 FGF7 RPS15A OR51B4 DLG5 SCN7A TLK1 CD6 BTN2A1 USH2A SIRT2 ORC6 TAF10 MAP3K9 KIF2C H3C13 LIF LITAF BCL2L10 CNST POU2F2 TAF5 MST1R UBE2C UGGT1 CEBPA SGMS2 MRPL10 NMUR2 ATE1 GNAZ VAV3 PPP1R8 HMGB3 MED1 UBE2J2 SIRT6 CXXC1 GLO1 RBMY1A1 KIFAP3 COG5 SMARCA5 ROBO2 PTK2 TAF13 ZNF350 DUSP9 SCYL3 SUN2 CREG1 HCRT GCNT3 RAN PAIP1 NCKIPSD MTNR1A VPS72 ZNF211 PLCE1 MAML1 MYL6B VDAC3 HLA-DRB1 RYR3 RND3 MYLIP CD40LG FOXN3 EIF4G2 CDKL1 NT5E SMARCD1 RECQL CARD8 PLEK GPR4 FUT7 MRPS11 CLIC5 SLC34A3 PLK3 MAPK7 SLC4A7 TNFRSF1A FOS CTNS CHST13 GHRL MARK2 KIF1B HOXC5 F7 KNG1 USE1 NAP1L2 E2F6 FOXH1 CLDN4 ELANE MAPK14 TADA2A KCNK2 UTS2R IL4 TPRA1 STK38 KAT2A METAP1 CHEK1 ID2 SAA1 IL6 PIM2 DAXX MINK1 MASP2 POLR3C PICALM PGM2 GALR2 TNFSF18 TTK NME2 B4GALT4

Column: 41598_2018_25357_MOESM4_ESM.xlsx-Pathway_database-Unnamed_187
Caption: we queried the induced DE genes in the MSigDB database32. Nine of the top 1**5**  Supplementary table 5
Genes (201): RUVBL1 VAMP2 PTGDR2 MKNK1 STK38L VAX2 CHEK2 FOXO1 GPR65 TAOK2 MED11 CHST5 UBE2K TAF11 MAPK3 NDC1 LIMK1 CUL2 WAS KCNN4 KAT5 VAMP3 MAML2 XCL1 SMARCD3 MX1 HLA-DRB3 CARD9 GRM4 ATF4 NAP1L3 PEX1 ZNF396 CHST14 HEXIM1 XPO7 BUD31 CTSA RRAD KCNK3 GCLM MRPS12 SOS1 HOXC10 STAG2 CEBPB TNNI3 TNK1 PPP2CB TBXA2R SIRT4 MYO16 SEC14L1 THY1 SPTLC1 CENPH NUP88 HMG20B KIF5A IL6 PAIP2 FGD2 CD48 SMOX KNTC1 MYO1A GML GGCX CRIPTO MRPL23 MIF PLK4 CDKL3 RPS16 FRK DYRK2 PHKA1 TAF4 OAS2 SLC4A8 NRIP1 B4GALT7 PAFAH1B1 NPAS1 TTN TAP1 FGFR1 SLC40A1 FZD2 RAP1A UTS2 PIK3R1 DAZ1 GALR3 L2HGDH NUP62 SLC25A12 MTTP OR4C6 PDGFRA GPD2 FOXO4 CD63 CLEC1A CCDC70 RPL9 GLA CD46 PRELID1 BCL2L14 CUL5 CRIM1 TRHR MAP4K1 CXCL8 IL7 GDNF TPST1 FOXF1 EIF4G3 DNAJB6 SCN11A MAPK8 POLR3G PLEKHG5 NLK EXOSC1 PLA2G5 COG1 IL4R MRE11 OR51B5 FUT8 LRP5 MC5R ETS1 PICK1 HDAC4 KIFC3 USP33 DMBX1 MARK4 UBE2V2 EEF1E1 SQSTM1 UBE2D1 MTNR1B SIN3A UGGT2 KCNMB4 HCRTR1 WWP1 GRP RAB35 PIGY ZNF212 LMX1B REC8 CLN3 RASD1 TNC FOXE1 NEFL KRT3 TAF6 SCN9A HMGN1 COG6 ROBO3 HOXC6 SCAP IMPG2 POLR2I RPS3 KRT1 RIT2 NNT MYH9 SSTR3 ELAVL2 GNB1 MAVS PXN STUB1 DLX5 CRMP1 TNIK CYCS SMC4 RABGAP1 S1PR3 F8 RECQL4 PLA2G3 SLC2A4 SLC5A3 TAF1A PINK1 CLDN3 FUT9 ID3

Column: 41598_2018_25357_MOESM4_ESM.xlsx-Pathway_database-Unnamed_188
Caption: we queried the induced DE genes in the MSigDB database32. Nine of the top 1**5**  Supplementary table 5
Genes (198): TMSB4Y CDKL5 TAOK1 HOXD13 PITRM1 GDNF RECQL5 GNLY HNF1A LIG1 RPS3A HDAC5 TAF9 CUBN TSHR MYO1E MED12 ROCK1 SLC4A1 EVI5 MX2 VCP LIPE TAF1B HBEGF PRKACB DAZL HSPD1 STK17A ZNF423 KRT19 PRKRA CX3CL1 MAPK8 SLC25A13 TUBE1 ECM1 PPP2R2A CD52 PAIP2B FZD3 POLR3H CHMP1A MCHR1 MYO9B NUP93 BACE1 TNN HRAS DNM1L OAS3 GRHL1 MAML3 UBE2D2 MVK CLDN4 FURIN LST1 STK4 PEX11A TF YWHAH SRGN ATF6 MRPS15 PLA2R1 GCGR RPS3 NPAS2 BCS1L MED1 EIF4H RXRA NSD1 MSH4 IL6 UBE2L3 LDHA SYVN1 TP53RK TESK2 SPTLC2 CLEC1B PKN1 KAT6A PML MRPL3 SMAD2 EID1 RASL10A TAF12 PDGFRB GRM5 KRT35 PIGZ ELF1 FOXO3 UBR5 CHST7 SMS COG2 VPS45 RAP2A VSX1 RRAGC FOXF2 DLX6 KCNK4 MAST1 NMBR WASL PLA2G6 SCNN1B CHST3 SLC4A9 XCL2 L3MBTL4 CEBPD SIRT5 NAP1L4 NOX1 KCNQ1 CARHSP1 EXOSC10 YAF2 TAF7 RPS27A FUT9 TFG MAPK9 GHRL RPLP0 CCDC8 MBL2 RAB3GAP2 HCRTR2 SCN1B CRMP1 HLA-DRB5 FOXF1 TAC1 OR4D1 MKNK2 FGFR3 NUP85 VKORC1 FYB1 ZNF213 OR51B6 POLR2K CUL3 VIPR1 FGD4 SNRK TPT1 GGPS1 VPS33B CLNS1A CRX SLC5A6 KIFC3 IFI6 GNB2 MOCS2 IL7 IL9 KLC1 MAP4K5 TOM1 SIRT1 RAC1 COG7 HEXIM2 SECTM1 RANBP9 PLK2 FPR1 DARS1 SLC33A1 RPS17 F9 NR4A3 S1PR4 DNAJC1 TAP2 RLN2 PCM1 CEP290 GPR55 SP1 CD69 LRRFIP1 INHA GPR65 CD47 TOR1A GPX1 NF1

Column: 41598_2018_25357_MOESM4_ESM.xlsx-Pathway_database-Unnamed_189
Caption: we queried the induced DE genes in the MSigDB database32. Nine of the top 1**5**  Supplementary table 5
Genes (200): PPP2R3B FOXO4 PKN2 IL9R TAF13 RBBP4 HLA-F TAF1C TAF9 DMBX1 TGFB1 LATS1 MBIP MRPL41 NFKBIE MAP2K3 POLR3K VIPR1 CEP57 HACL1 UBE2D3 ELF2 MOB1B FUT1 FGD5 SLC9A6 CHST4 TRIAP1 DOCK1 PRKACG RASD1 ZNF214 PARD3 VPS4A EIF5 CXCL10 SCN2A OR51D1 TGFA NAB2 CYTH1 SPHK1 CLTCL1 KLK8 TBP DNMT1 FADS1 VWF TUBG1 OLR1 RNF19A XCL1 CARTPT PKIA HOMER1 SSR1 RPS3A NEFL MED13 BDH2 GAD1 STK17B REPIN1 PHKA2 MRPL10 MSH5 SLC5A1 TKTL1 PLG ADGRB1 GRIK2 SGMS1 WDR1 HMGA1 GIP KCNQ2 NCF1 LYN IFNB1 IL6R FZD4 FABP3 HIC1 FHL3 EXOSC9 ATG12 ZNF593 MERTK MCHR2 SLA2 FOXF2 LIN37 LMTK2 NUP88 CUL5 GLO1 EID2 ZBTB16 TAC3 CHST2 GPX1 VHL HDAC8 SLC4A11 THY1 HRG MAX RPS4X CLEC2B UBE2L6 SPI1 CD55 GFRA1 FPR2 STS TP53 MAPK9 NUP62 TNF YWHAG PSMB10 LBP RPLP1 RPS18 NEU3 CLEC1A SLC5A7 MED10 PPM1A DAXX RYBP HSBP1 UBA52 TNR RAE1 GPR65 PLA2G10 PPM1M NRP1 NOX5 ELOC COG3 GNB3 UNG MEF2A KLC2 CCDC88A KRT4 HNF1B INHBA COG8 RPL10L XCR1 PEX12 CD70 CRX RAC2 MAPKAPK2 OR4D10 INHA MYO6 GHRL MRPS16 GRM6 C1GALT1 PPARGC1A CHST8 SQOR CD48 TOM1L1 DCC NR1H4 LDHB KCNK6 SMAD3 TGFBR1 S1PR5 KAT6B GALNT17 ZDHHC17 PLAA MAFA TRIO GPC1 NMUR1 ECT2 GAL3ST1 CSDE1 HTATIP2 CDKN2AIP RRAS PKMYT1 SLU7 CEBPG FOXH1 SCNN1D NARF SIRT2 PCNA NUP58

Column: 41598_2018_25357_MOESM4_ESM.xlsx-Pathway_database-Unnamed_190
Caption: we queried the induced DE genes in the MSigDB database32. Nine of the top 1**5**  Supplementary table 5
Genes (196): BDKRB1 CLEC1B LIN52 MAZ UBE2M MYO9B CEBPZ MAPKAPK3 UBE2C PPP1R17 HELLS OR4D11 RRAS2 ELF4 RPS4Y1 OASL CYTH2 TPD52L1 GALNT1 DBF4 PEX13 GRIK2 LATS2 RAC3 NCF2 FGD6 NUP42 DDX11 MET TOP2B RPL29 CEBPG IFI16 MAGED1 RASL10A PCNT GRM4 RPS6KA1 MDFI SPN ZNF215 SMARCA1 SOD1 HADH RPL37 SMAD2 NFKBIL1 GPHA2 SLC9A1 VPS4B COG2 NEK11 MRPS18A CLEC2D MAML1 EZR RANBP2 FRS2 FKTN HNF4A CD72 REV1 CASKIN1 OTOF NUP93 SSR2 TNFSF14 SLC5A11 ATG3 IL6ST PRKAG1 VIPR2 NPC1 PPP3CB GRM7 OCA2 LAMB1 PRH2 GAL3ST1 ROCK2 PTAFR PKN3 CXCL5 IP6K2 HLA-G GFRA2 CFL1 NAGLU INSL4 RPS4X TCEA1 EDA2R SAA1 TMED10 FANCA CD6 PLA2G12A SCNN1G TGM3 NR1I3 MED11 IFT57 CSF1 DPF1 NMUR2 LDHC PPIH ADGRV1 KCNK7 POFUT3 SRPK1 WFDC2 TBPL1 KLHL2 HPRT1 NCBP1 TNXB FABP6 KCNQ3 UPF1 ZBTB32 FZD5 MYC CD52 EIF2AK1 STK3 FOXP3 PKIG HSF4 EIF5A TGFB2 GNB4 CHST5 PPARGC1A TGFB1 COPS2 OR51E1 CUL7 DMP1 COG4 MED14 RECQL PARD6B TPX2 C3AR1 TAF4 SCN2B XCL2 GIPC1 KRT12 CCKAR CHST4 SRM HIF1A GJA1 MTOR MAX KAT8 CHST9 MRPL51 TAF2 SUMF1 RPS19 RPLP2 UBE2E1 PLA2G2A TACR1 FOXH1 MEF2C ADGRB2 PPP5C XPO1 MLN WAS SIRT4 MRPL23 ZFYVE16 SLC6A2 CSDE1 SGMS2 NRP2 SNUPN HSPA5 YWHAH PLCB2 PHKB INHBA DPH3 TWIST2 GPR68 HSP90B1 RPGRIP1L WFS1 FOXK2 LECT2 SAP18

Column: 41598_2018_25357_MOESM4_ESM.xlsx-Pathway_database-Unnamed_191
Caption: we queried the induced DE genes in the MSigDB database32. Nine of the top 1**5**  Supplementary table 5
Genes (197): GALNT2 TLK1 MAML2 MBD1 DPF2 CIB1 MED12 GALNT1 ELK1 COPS5 LPAR3 JMY GSK3B NUCLEOLIN FOXN1 ELOB NPBWR1 GRM4 PBX1 ELANE USH1C GNRH1 MDFIC NLGN1 ZFYVE9 CXCR2 FOXK2 SLA2 FAM32A PLAA SMARCC1 THY1 SIRT5 INHBB LBX1 MEFV FGF20 COG3 FRS3 LTK RPL39L NTRK1 TGFB3 SUOX STAP1 PHKG1 ANOS1 PEX14 SP140 DBP IFNA1 ZEB1 PRKAG3 CLEC4A COG5 KATNB1 SCN4A SLC6A5 CSPG5 NR2C2 EDARADD NAGPA TACR2 EIF2AK2 PKMYT1 CSF1 XPNPEP1 PLCD1 LIN54 DEDD RPS4Y1 ZW10 ICAM2 LOX SLC9A7 GRM8 MRPS18C CD79A TAF4 UVRAG HEXIM1 PLA2G12B MYLK MINK1 SUMF2 DR1 MARK4 FLI1 SST VTI1A UBE2N DMRT1 SHROOM2 PPARGC1B HNF4G RPS5 REV3L ADGRB3 ZNF354A CLEC2B MDM2 FUT2 CHUK TNPO1 RPS2 UBE2G1 HTATIP2 MLNR LEP ELP1 TRIB1 C5AR1 HADHA IL7 RERG GPX3 RSF1 LCK RAF1 SI PPP5C PLK3 TAF4B MRPL3 SQSTM1 CD55 OR51E2 CD63 PARD6A RPP14 CYTH3 STK4 KCNK9 CELA3A ELOC PRR4 PPP6C ATG4A IKBKB FANCC KCNQ5 BEST1 MRPL52 TMSB4Y TPRKB SRPK2 GPX1 ORAI1 RPL24 GJA3 RPS6KA1 GNB5 PTGER4 KLHL20 PDE4A FABP7 FST NAIP SMAD3 FZD6 NPC1L1 NCR1 CECR2 MAPKAPK5 PEX19 NUP58 RPL37A GHR XCR1 HIRA TCERG1 VASP IP6K2 PRDM4 CGGBP1 MED16 PLIN2 TPP1 C5AR2 NFKBIA TXNDC5 CHST7 MYH10 PPP2R1A CCKBR RPS6KA2 HRH3 OR4D2 RER1 SPARC RBBP4 CXADR CASP1 SLC5A2 ZNF221 TSSK2 SAC3D1

Column: 41598_2018_25357_MOESM4_ESM.xlsx-Pathway_database-Unnamed_192
Caption: we queried the induced DE genes in the MSigDB database32. Nine of the top 1**5**  Supplementary table 5
Genes (195): PPT1 PHKG2 PPIG PAWR GJA5 COG7 NUP42 FARP1 HRAS ELAVL2 ZMPSTE24 PLA2G1B NAPA KRT18 PRLR RPL38 TAT NUAK2 HADHB TAF5 STRADA HEXIM2 CD79B STK11 ICAM3 SPCS1 SMARCC2 SPOCK2 EDN2 MYO16 RPS5 LECT2 IL7R CLEC2D FRZB KDSR CHST8 GALNT5 VAV1 NPC2 RFC1 PDLIM5 TACR3 RPS20 NPBWR2 TSC1 C7 FOXN1 KDM4A PRDX4 CLEC4M GNG10 GALNT2 XPR1 TICAM1 SASS6 OR4D5 JMY CD68 PTPRC PRKACB GRM4 NCKAP1 LYN CPSF1 DEDD2 VCP BAIAP2 RPS6 RECQL GRPR SLA2 NCOA6 FUBP1 CYBA PLK1 LUM MED17 PLOD2 MRPL55 KLHL4 ILF2 FANCG DDX19B FUT4 RFC3 PLCE1 DBR1 MECOM CHAF1A ZBTB14 SLC6A6 INHBC CLASP1 FLI1 PRKCB BET1 CSF1R DMRT2 SMAD2 FOXN3 CPAP HNRNPA1 MTNR1A GPRC6A PLK4 TSSK3 P2RX1 MED13L GSK3B PEX3 RERE MARK1 RPS6KA2 PRSS2 TNNT2 VTI1B MRPS21 RPL26 LHX1 SLC5A3 SLC10A1 GNRH2 CIRSR LIN9 HTR1B USH2A SCN4B LMAN1 HTATSF1 FZD7 CXXC5 RDX GHRHR DRAP1 TRIM23 MDM2 NFS1 CELF1 TBX5 TLK2 TDP2 CNOT9 MNAT1 MYO3A NLRC4 MYD88 HIVEP3 ATG4B SLC30A5 RUVBL1 GREM1 UBE2O GSTP1 ZWILCH RPS10 FLOT2 THBS1 EIF2AK3 MAML3 TOMM20 MKNK1 STUB1 IFNA10 CD6 NCR2 SSTR1 CSRP3 UBE2G2 SYNJ1 KCNS1 SOD1 FES GRP COG6 PEDS1-UBE2V1 PEX16 CASP2 TREH KCNMB1 DPYSL5 MDFI RPS6KA3 IRAK1 CCR1 MATK ELK3 ZNF222 MRPL41 OR51F2 PBX3 NR2F1 LOXL2 SMAD4 XRCC2

Column: 41598_2018_25357_MOESM4_ESM.xlsx-Pathway_database-Unnamed_193
Caption: we queried the induced DE genes in the MSigDB database32. Nine of the top 1**5**  Supplementary table 5
Genes (192): SCN5A TAF6 PLK4 NHERF4 BAK1 CCR10 SLC35A1 SLC5A5 NAPG LTB4R PPP1R9B SPI1 PRKCE SSTR2 UTP4 RRAGA WRNIP1 COG7 DNAJC19 PKLR ZHX1 GALNT6 YKT6 CLCF1 COLEC12 NFATC3 HSPA5 DAP HDAC3 MAP2K3 MDM4 MARK2 PYDC1 VEGFA ELL3 GOPC NLRP12 UBE2H SUPT4H1 ID1 FSHR TSG101 TNXB CASP3 CETP CLEC5A RPS21 ELOB FEN1 CHST9 OR51G1 SMARCC2 STK17A GSTP1 OXSR1 CD63 ELF1 TGFB1 GRPR CSF3 RPS6 RERG IFNA14 DEFB103A LMNA OAS1 MTNR1B HTR1D NCR1 SLC10A2 GSK3B ATG4C FZD8 MET KNTC1 PRPF31 RPS6KA5 NR0B1 MKNK2 FOXO1 SPINK5 RPS6KA3 MCTS1 FOXN3 ZW10 RPL39 TSSK4 RPS7 CD69 PLOD3 POM121 HCRTR2 NHEJ1 RPL26L1 KCNMB2 MED18 KIF11 CXCL8 TBXA2R JMY GHSR DDX25 MYOD1 PRNP MRPL51 TOMM22 NAE1 OR4D6 INHBE PBX4 UBE2Q1 DCK NR3C1 CLEC4A CST6 PCBD1 P2RX2 STIM1 RHOA NPFFR1 HMGA1 PMVK PPME1 DTX1 MAOB GRP MED14 RHEB KRT18 FOXC1 PRDX6 SMAD3 MOAP1 PLA2G2A EDNRA CHD1 TSC2 TPP2 ICAM4 GULP1 KCNS3 GJA8 TFAP2A C8A SLC6A8 MRPS24 VAV2 TNK1 NFKB2 LIPE IMP3 RUVBL2 PNLIPRP2 SYNJ2 SMARCD1 PRSS3 RFC3 HIC1 TICAM2 STRADB FUBP3 GRM1 TDO2 LHX3 RHOB INTS11 NCOA6 FUT5 MDM2 TRNT1 FAU THPO MAL CD81 FGF10 LALBA MAP2K6 ZWINT CYBB GNG11 ZNF223 RPS12 BET1L EIF4A3 KL CHAF1B SMAD2 HNRNPA2B1 PRKAG3 FOXO3 MRPS22 PEX19

Column: 41598_2018_25357_MOESM4_ESM.xlsx-Pathway_database-Unnamed_194
Caption: we queried the induced DE genes in the MSigDB database32. Nine of the top 1**5**  Supplementary table 5
Genes (186): CLPTM1 NR3C2 NASP PDCD11 GP1BA PRSS8 P2RX3 GABPB2 DNER ZNF224 MRPL52 STK17B ATG4D CKAP5 HLA-DOA KDR GALNT7 TAF9 SMARCA2 CD82 RAG1 ZHX2 MRPS24 KLK5 UBE2I GZMA NR0B2 NCBP2 SSTR3 EDNRB XIAP RPS6KA4 SREBF1 INHA CHAT COPA FGF7 ELF2 RPS6KB2 MDM2 MTCH1 TST CPSF6 LCK TH SRI NDUFS4 TPPP CHUK PRSS2 GSN OAS2 SCN7A MDFI PPP1R17 CHD2 RSF1 UBQLN4 FOXO1 PSPH DUSP22 LTB4R2 HMGA2 RHOA TCHH KPTN PPP1R12B SMAD3 PRM1 IMP4 PROK2 HEXA TSSK6 PKM SMARCD3 SLC11A2 FZD9 ROCK1 MITF TOR1A NDUFA13 FYN KIF13B ZFYVE16 CTF1 RFC3 HNRNPAB RPL3L EIF4G2 CYLD XAB2 SLC5A6 MAPK1 TFAP2B CFD PNPLA3 GNG12 PRKCG SMARCE1 FOXC2 LIG1 MDH1 CLN3 KCNMB3 PLA2G2C PTCH2 MARK4 DERL2 HTR1E OR51G2 TAF6L MED21 ELP2 RFC4 PLP2 CD7 NPFFR2 NDP PRKACA SLC35A3 LALBA TRIM11 COG8 NFKBIA CCR2 RPS23 MDM4 CLEC4M GLP2R SLC6A9 RPS8 FTH1 TRH DCTD FGF18 ICOSLG MED15 UBE2Q2 GSTP1 LASP1 OR4D9 NLRP2 C9 FOXO3 BGN E2F1 SUPT7L MRPS7 BAMBI RPS13 PEX2 CSPG5 TLR6 ZWINT DDX39A HIF1A HCAR3 GJB2 GRM2 TIMP1 FUT6 TOMM34 ID2 DAP3 RPS7 PAK1 HUWE1 CD68 IFNA16 PEX13 NLRC4 GULP1 PMF1 MECP2 MAP3K10 VAV3 NMB FBXO5 CASP7 RHOT1 TGFB2 MPP1 NFATC4 SUPT5H LMNB1 ELOA

Column: 41598_2018_25357_MOESM4_ESM.xlsx-Pathway_database-Unnamed_195
Caption: we queried the induced DE genes in the MSigDB database32. Nine of the top 1**5**  Supplementary table 5
Genes (185): RPS14 CCR3 FGF18 CMKLR1 MECP2 YWHAH ICAM1 HCRTR1 STC1 RFX1 PEX14 SP1 NR5A2 VCL DYRK2 MRPS28 PRKCH PNPLA8 DERL1 CSF2RB INHBA GZMB GZMA KIF1A MAST1 KLK8 FUT7 CD83 LATS1 MDFIC PEX3 PPP1R1A KCNMB4 BID ZW10 CD70 FOXO4 ME1 NPY1R MAP3K11 NR1H4 CHD3 KRT1 GAMT SMARCA5 TBP TESC SSTR4 BASP1 TAF7 FTL XPC PRSS3 SNAI2 PITPNM1 SMAD4 TONSL DAPK1 CASP8 HABP2 PTK2B MRPL55 NEK11 MDM4 COPS2 CA12 MED16 IFNA17 TFAP4 NELFCD SLC12A1 STK3 NOL3 ELANE TIA1 UBB RHEB ELF4 LGALS1 RPL4 TAF8 RTN4 LCK POLA1 OR51I1 CCN2 GPR137B TP53 GATA1 NLRP3 CLN6 TTK PRDX4 ING2 GJB6 CD69 CLASP1 UBE2R2 ZNF225 FOXO3 LY75 HLA-DOB NBN UNC119 NMBR CLEC5A TPTE2 HMGB1 PTEN OR4E2 MED1 MED22 UBE2K RNASEH2A LRP1 ZHX3 CHEK1 P2RX4 FOXE1 RHOT2 PRKACB GCNT1 POM121 ID3 RUVBL1 GAB1 EEF1D OAS3 TSC1 SLC35B2 GRM3 TKFC RPS8 TSSK2 SLC8A1 SRP9 CSRP3 DHPS KIT E2F6 PLA2G2D MBP NDUFS4 TRIM21 DDB1 LIMA1 RHOB LYN ROCK2 SLC5A7 ELP3 GNRHR GABBR1 DOC2A TMLHE TMED4 NCK2 TLN1 RPS6KA5 LAMTOR5 NFKBIB IFNA13 SYNRG PSAP MPP2 HIRA TRHR NCKIPSD CFHR1 MTIF2 MLH1 PAK2 COPB1 GNG13 NFE2L1 HNRNPU SCN9A PRM2 RPS24 HEXB FOS HTR1F POMT1 FGF4 ATG5

Column: 41598_2018_25357_MOESM4_ESM.xlsx-Pathway_database-Unnamed_196
Caption: we queried the induced DE genes in the MSigDB database32. Nine of the top 1**5**  Supplementary table 5
Genes (187): PBK LMO4 CD7 ELP4 NDUFV2 RRAS NEK4 GCNT3 MAFA ATG7 GRM4 CA14 DDB2 NMUR1 PLA2G2E GABBR2 STK36 LALBA CASP8AP2 RHOA RPAIN DAPK2 TAF8 TTK TSSK3 TFB2M GNG2 HLF MED23 HDAC1 HACD3 POR DCTN1 TPH1 PTEN MTIF3 VEGFA TPX2 MRPS31 SLC35B4 SNW1 MPZ ZNF226 ICAM2 SCGB1A1 RPS9 PRPF31 RPL41 CLASP2 KIF1B LAMTOR5 NF2 NEFL EEF1E1 HLA-DPB1 P2RX5 SLC12A2 HTR2A RGS1 NFKB1 GPR143 CTNS PRKCI KRT15 PFDN5 FOXN3 ZMYND11 GP1BA MED17 KITLG PRKACG CLPX MED1 HNRNPDL RPA1 VCP CLCF1 PA2G4 RPS6KA6 PTHLH TMSB4X SCNN1B ELK3 XRCC2 IFNA14 PPP2CA CHAF1A SHROOM1 CTNNB1 TMEM101 NLRC4 RPS15A TPR CHD4 SSTR5 DPYSL2 HMGCL TCEA1 CLPTM1 TRIM32 PRKAA1 DIABLO MPP3 NPY2R TBX5 LYVE1 SMARCAL1 NCSTN FOXO4 SMARCC2 PKMYT1 PLPP1 MMP1 PPP1R1B ELK1 COPS5 FGF5 PICALM INTS1 FUT8 OASL UBE2A TTN TOPORS YWHAZ NCAPH MAP3K12 LATS2 TAF3 TGM3 NMS TIAL1 GATA2 CNGA1 GZMB ME2 MDM2 CTF1 RHOC GATM FLNA DERL2 RABIF TRIO SPI1 NR1I2 BIRC5 LGALS12 UBE2L3 KCNN1 ID4 IFNA2 FOXG1 OR4F15 CD72 GJC1 UBE2S BAX OR51I2 INS GABBR1 MFN2 HCRTR2 SLC5A8 SLC9A1 CD84 COPB2 MED21 FOXP3 UGCG MCL1 FXN LGALS1 CHEK2 MED12 PHB1 NONO SH3GL2 RPS25 CAVIN1 SRPRA CCR4 E2F1 TAC1 MRPS24 HAPLN1 POLA2

Column: 41598_2018_25357_MOESM4_ESM.xlsx-Pathway_database-Unnamed_197
Caption: we queried the induced DE genes in the MSigDB database32. Nine of the top 1**5**  Supplementary table 5
Genes (190): CD70 CCR5 UBE2B KCNN2 MERTK PLA2G2F SLC9A2 TP53 LEP CUL7 TAF9 MDM4 SLC6A1 DAPK3 REL TRIM36 BCAM PLCE1 KRT17 CD74 INTS10 LAMA2 EEF1E1 TRIB1 NEK6 HOXA7 HMGCR MRPS7 HDAC1 ENG DNM1 SPN GRM6 TTN CMKLR1 SEMG1 HBEGF FGF6 MTRF1 SKIC2 MMP2 PPP1R2 SMARCB1 EID1 MED18 PDGFRA RPL27 RASGRP1 CPSF1 RPA2 PRKAA2 NDC80 NMU COG2 NELL1 ELOC MRPS35 TFCP2L1 BNIP1 RPS17 ICAM3 DPYSL3 STK38 HMGB2 RRAS CD8B TLR2 NPM1 EFS TRPC3 OR4F16 HTR2C RPSA MST1R SHROOM2 GRK5 CYB5R3 HDAC3 ZBTB16 MED13 SMARCE1 GLRA1 GALR2 OR51L1 PRKAR1A FOXL2 FST GNG3 RPGR CHEK1 LAMTOR5 MAP2K1 P2RX6 THBD PICK1 UHMK1 RPS9 SCNN1D ME3 PELI1 DDIT3 ZNF136 MTNR1B TCF3 LYZ TSG101 CCN2 NPY5R IFNA21 PHB2 UBE2N NF1 PXN PTBP1 CHAF1B TAMM41 IFNK SHC1 UBE2U LTA CNPY2 CA9 NR2F2 IFNA16 RHOB PPP2CB RHOD FLNB TPH2 TMEM9B SLC12A3 SLC9A7 RSAD2 TSSK4 MED26 ELK3 CASP9 FOXP3 SNX6 MED12 GCNT4 TARBP2 PPARA CLIP1 CHMP1A GABBR2 VAC14 PHOX2B MS4A2 EMP3 RPL5 XRCC3 MNT CLCN3 VEGFB GBGT1 POLD1 PTN RRAS2 IRF8 HMGA1 ZNF227 NMUR2 FUT9 LGALS12 PAX3 GAL CLN3 MAP3K13 FPR2 ATN1 HOMER1 NLRC5 NFYA LRRC4C PPIB DNAJA2 VHL PRKCZ NFRKB STEAP2 KIF23 RPS26 HLA-DQA1 GP6 PTP4A2 DCTN2 LAX1 GATA3 COPE
